Paper: PMC9355818
Gene lists read by software from the paper's tables and supplementary files (Rummagene). Names were converted to human gene symbols, whatever the organism studied; row order is not kept.

Column: oyac106.nxml--Time_point
Caption: .072. Due to the sample size and data set, P-values should be interpreted cautiously (**Table 3**)  Mean MC density over time in patients (repeated-measures analysis)BC2C3C4C5C6C7C83M6M
Genes (6): C2, C3, C4A, C5, C6, C7
